Paper: PMC3042414
Gene lists read by software from the paper's tables and supplementary files (Rummagene). Names were converted to human gene symbols, whatever the organism studied; row order is not kept.

Column: 1471-2164-12-84.nxml--Profile
Caption: Table **1**  Details of the 14 profiles in this studyATP6ATP8CO1CO2CO3CytBND1ND2ND3ND4ND4LND5Barcodingregiongenome
Genes (9): MT-ND3 MT-ND4L C2 MT-ATP8 MT-ND2 MT-ND1 MT-ATP6 MT-ND4 MT-ND5
